Paper: PMC7982650 (part 7 of 45)
Source: Rummagene, which extracts columns of genes from supplementary tables. Genes are given as human symbols even where the study used another organism, and not in the table's order.

Column: Data_Sheet_2.xlsx-Table_S4-Unnamed_10
Caption: (Ishigaki et al., 2020). The details of the two GWAS data are provided in **Supplementary Table 1**  Click here for additional data file
Genes (2024): A2M, A4GALT, AAMDC, ABCA3, ABCD4, ABCG1, ABCG2, ABHD17A, ABI2, ABI3, ABL2, ABLIM1, ABO, ABR, ACACB, ACAP2, ACE, ACKR3, ACR, ACTN4, ACTR1A, ACTR1B, ACVRL1, ADA, ADAM10, ADAM15, ADAM17, ADAM32, ADAMTS1, ADAMTS4, ADAMTS5, ADAMTS6, ADAMTS7, ADAMTS9, ADAMTSL1, ADAMTSL2, ADARB1, ADCY4, ADD1, ADD3, ADGRA2, ADGRF5, ADGRG1, ADGRL2, ADGRL4, ADIPOR2, ADIRF, ADM, ADM5, ADPRH, ADRA2B, AFAP1, AFAP1L1, AFAP1L2, AFDN, AFF1, AFF4, AGFG2, AGPAT1, AGRN, AGTRAP, AHCTF1, AHDC1, AHNAK, AIDA, AIF1L, AK1, AKAP12, AKAP13, AKR1B1, AKT3, AKTIP, ALPK3, ALPL, AMOTL1, AMOTL2, ANGPT2, ANGPTL2, ANKFY1, ANKRD10, ANKRD11, ANKRD17, ANKRD26, ANKRD28, ANKRD29, ANKRD36, ANKRD36B, ANKRD36C, ANKRD40, ANKRD50, ANKRD65, ANO2, ANXA1, ANXA2, ANXA2R, ANXA3, ANXA5, AOC3, AOPEP, AP2B1, AP2M1, AP3M2, APBB1, APBB2, APC, APLNR, APLP2, APOD, APOL1, APOL3, APOLD1, APP, AQP1, AQP7, ARAP3, ARGLU1, ARHGAP17, ARHGAP18, ARHGAP23, ARHGAP26, ARHGAP27, ARHGAP29, ARHGAP31, ARHGAP5, ARHGDIB, ARHGEF1, ARHGEF10, ARHGEF12, ARHGEF15, ARHGEF17, ARHGEF2, ARHGEF3, ARHGEF7, ARID1A, ARID4A, ARID4B, ARL15, ARL2, ARL2BP, ARL3, ARL4A, ARL6IP6, ARMH4, ARPC5L, ARRB1, ARRDC2, ASAP1, ASAP2, ASH1L, ATF6B, ATG16L2, ATL3, ATN1, ATOH8, ATOSA, ATOSB, ATP10D, ATP11A, ATP13A2, ATP1A1, ATP2B4, ATP8A1, ATP8B1, ATXN2, ATXN3, B2M, B3GALT4, BAALC, BACE2, BAG1, BAG3, BAHCC1, BAIAP2, BAX, BAZ2A, BAZ2B, BCAM, BCAP29, BCAR1, BCAR3, BCL2L1, BCL6B, BCL7C, BCLAF1, BCR, BDKRB2, BHLHE40, BICD1, BIN3, BIRC6, BLTP1, BMERB1, BMP1, BMP6, BMPR2, BNIP2, BOC, BOD1L1, BPTF, BRD10, BRK1, BSG, BST2, BTBD10, BTBD3, BTBD7, BTG2, BTN2A1, BTN3A2, BTN3A3, BTNL9, C11orf96, C12orf57, C16orf89, C19orf33, C1QTNF12, C1QTNF5, C1orf21, C1orf54, C20orf204, C2CD4B, C2CD4C, C3orf70, C5AR2, C5orf24, C8orf58, CA2, CA4, CACHD1, CACNA1C, CACNB3, CACNG8, CADPS2, CALCOCO2, CALCRL, CALHM2, CALHM5, CALM1, CALU, CAMK2G, CAMKK1, CAMSAP2, CAPN11, CAPN2, CAPNS1, CAPZA2, CARD10, CARD19, CARD6, CARD8, CASKIN2, CASP10, CASP4, CASTOR1, CAV1, CAV2, CAVIN1, CAVIN2, CAVIN3, CBY1, CCAR1, CCDC102A, CCDC25, CCDC50, CCDC82, CCDC85A, CCDC85B, CCDC88C, CCL14, CCM2L, CCN1, CCN2, CCND1, CCND3, CCNG2, CCNI, CCNY, CCNYL1, CCPG1, CCSER2, CD109, CD151, CD1D, CD200, CD300LG, CD320, CD34, CD36, CD40, CD46, CD58, CD59, CD79B, CD81, CD9, CD93, CDA, CDC14B, CDC27, CDC37, CDC42BPA, CDC42BPB, CDC42EP1, CDC42EP3, CDC42EP4, CDC42EP5, CDC50A, CDH13, CDH24, CDH5, CDIPT, CDK17, CDK2AP1, CDK9, CDKN1A, CDKN1C, CDKN2D, CDR2L, CDYL2, CEMIP2, CENPT, CEP112, CEP350, CEP68, CERT1, CETP, CFAP36, CFAP74, CFDP1, CFL1, CFLAR, CHD3, CHD6, CHD7, CHD9, CHIC2, CHKB, CHMP3, CHMP5, CHRM3, CHST1, CHST12, CHST15, CHST3, CHSY1, CIC, CIRBP, CLASP1, CLCN3, CLDN5, CLEC14A, CLEC1A, CLEC3B, CLIC1, CLIC4, CLIC5, CLMB, CLSTN1, CLTB, CMIP, CMTM3, CNKSR3, CNN3, CNOT12, CNOT6L, CNOT8, CNPY4, CNRIP1, CNTNAP3, CNTNAP3B, COL13A1, COL15A1, COL18A1, COL21A1, COL4A1, COL4A2, COL6A2, COL8A1, COMMD2, COMT, COPS8, COX7A1, CPAMD8, CPLANE1, CPLX1, CPM, CPNE2, CPNE5, CPNE8, CPT1C, CRACDL, CRACR2B, CRBN, CREBRF, CRHBP, CRIM1, CRIP2, CRISPLD1, CRK, CRPPA, CRYBG3, CSGALNACT1, CSNK1A1, CSNK1E, CSNK1G2, CSRNP1, CSRP1, CTBP2, CTDSP1, CTDSP2, CTDSPL, CTHRC1, CTNNA1, CTNNAL1, CTNNB1, CTNNBIP1, CTNND1, CTTNBP2NL, CUBN, CX3CL1, CXCL12, CXXC4, CYB5D1, CYB5D2, CYB5R3, CYFIP1, CYP46A1, CYP4B1, CYTH2, CYTH3, CYTL1, CYYR1, DAB2IP, DACH1, DAD1, DAPK3, DBN1, DCAF5, DCHS1, DCLK2, DCTN1, DCTN2, DCTN6, DDB2, DDIT4, DDX17, DDX5, DENND11, DENND3, DENND4C, DENND5A, DENND6A, DEPP1, DEPTOR, DGKD, DGKE, DGKH, DGKI, DGKZ, DHH, DHRS3, DHRS7B, DIPK1B, DISC1, DKK2, DKK3, DLC1, DLL1, DLL4, DMTN, DMWD, DNAAF9, DNAJB4, DNAJC10, DNASE1L3, DNM3, DOC2B, DOCK1, DOCK4, DOCK6, DOCK9, DOK5, DPP8, DPY19L1, DPYSL2, DPYSL3, DRC11, DSTN, DUSP1, DUSP18, DUSP5, DUSP6, DUSP7, DUT, DYNC1H1, DYNC1I2, DYNC1LI2, DYNC2H1, DYNC2I1, DYRK1B, DYRK3, DYSF, E2F4, EBF1, EBF3, ECE1, EDIL3, EDN1, EDNRB, EEF1A1, EEF2K, EFCAB14, EFCC1, EFEMP2, EFNA1, EFNB2, EFR3B, EGFL7, EGLN2, EHD2, EHD3, EHD4, EID1, EIF2AK2, EIF4A1, EIF4G2, EIF4G3, ELAVL2, ELF2, ELFN1, ELK3, ELK4, ELMO1, ELN, EMC8, EMCN, EML1, EML3, EMP1, EMP2, ENDOD1, ENDOU, ENG, ENPP2, ENTPD1, EOGT, EPAS1, EPB41L4A, EPHA2, EPHA4, EPHB1, EPHB4, EPHX4, EPN2, EPS8L1, ERC1, ERF, ERG, ERICH1, ESAM, ESM1, ETS1, ETS2, EVA1B, EVA1C, EXD3, EXOC3L1, EXOSC6, EXT2, F2R, F2RL3, FABP4, FADS3, FAM107A, FAM110D, FAM111A, FAM124B, FAM133B, FAM13C, FAM167B, FAM171A1, FAM171B, FAM174A, FAM174B, FAM219A, FAM241A, FAM43A, FAM89A, FAM89B, FAP, FAR1, FAT4, FBLN2, FBLN5, FBN1, FBXL7, FBXW7, FCGRT, FCHO2, FCN3, FCSK, FDPS, FERMT2, FES, FEZ2, FGD5, FGD6, FGF12, FGF2, FGFR1, FHL3, FHOD1, FILIP1, FILIP1L, FJX1, FKBP10, FKBP1A, FKBP5, FKBP9, FLI1, FLNB, FLOT1, FLOT2, FLRT2, FLT1, FLT4, FLYWCH2, FMNL3, FMO2, FNBP1L, FOLH1, FOS, FOSB, FOSL2, FOXC1, FOXO1, FOXO3, FOXP1, FRMD4A, FRMD4B, FRMD8, FRY, FRYL, FSCN1, FSTL1, FUS, FUT1, FXYD5, FXYD6, FYN, FZD4, FZD6, G6PC3, GABARAPL2, GABPA, GABRD, GADD45A, GALNT10, GALNT15, GALNT18, GARRE1, GAS2L1, GAS6, GASK1B, GATA2, GATAD2B, GBA2, GBP4, GCC2, GDPD3, GDPD5, GFOD1, GFOD2, GGT5, GIMAP1, GIMAP4, GIMAP5, GIMAP6, GIMAP7, GIMAP8, GINM1, GIPC3, GIT1, GJA1, GJA4, GJA5, GJC1, GLG1, GLIS2, GLT8D2, GLTP, GMFG, GNA11, GNA14, GNAI1, GNAI2, GNAQ, GNAS, GNB1, GNB2, GNG10, GNG11, GNG7, GNL1, GON4L, GORASP1, GPAT2, GPIHBP1, GPR146, GPR160, GPR161, GPR3, GPR4, GPR85, GPRC5B, GPX7, GPX8, GRAMD1A, GRAP, GRB10, GRK5, GRPEL2, GSE1, GSN, GSTP1, GTF2I, GUK1, GYPC, H1-10, HABP4, HAS3, HBEGF, HDAC5, HDAC7, HEBP1, HECW2, HEG1, HERC1, HERC2, HERC6, HES1, HES4, HES5, HEY1, HGSNAT, HIC1, HID1, HIF3A, HIP1, HIP1R, HIPK2, HK1, HLA-A, HLA-B, HLA-C, HLA-E, HLA-F, HLX, HMBOX1, HMCN1, HMG20B, HMGB1, HMGXB3, HMHB1, HNRNPA3, HNRNPD, HNRNPH3, HNRNPM, HOMER3, HOOK3, HOPX, HOXA10, HOXA4, HOXA7, HOXA9, HOXB2, HOXB3, HOXB4, HOXB5, HOXB6, HOXB7, HOXB8, HOXD1, HOXD10, HOXD3, HOXD4, HOXD8, HOXD9, HP1BP3, HPCAL1, HRAS, HRCT1, HRH1, HS3ST1, HS6ST1, HSD17B12, HSPA12A, HSPA12B, HSPB1, HSPG2, HTRA1, HVCN1, HYAL2, HYCC1, ICA1, ICAM2, ID1, ID3, IER2, IFI16, IFI27, IFI44, IFI44L, IFI6, IFIT3, IFITM1, IFITM2, IFITM3, IFNGR1, IFRD1, IFT122, IGF1R, IGF2, IGFBP2, IGFBP3, IGFBP4, IGFBP5, IGFBP6, IGFBP7, IKBIP, IL11RA, IL15RA, IL27RA, IL33, IL4R, IL6ST, INF2, INHBB, INKA1, INKA2, INMT, INPP1, INPP5A, INPP5K, INSR, INTS3, INTS6, IP6K2, IPO11, IPO9, IQCK, IQGAP1, IRAG2, IRAK3, IRF1, IRF2BPL, IRF9, IST1, ISYNA1, ITGA1, ITGA10, ITGA2, ITGA3, ITGA5, ITGA6, ITGA8, ITGA9, ITGB1, ITGB1BP1, ITGB3, ITGB4, ITIH5, ITM2B, ITPKB, ITPKC, ITPR1, ITPRID2, ITPRIP, ITPRIPL2, ITSN2, IVNS1ABP, JADE1, JADE2, JAG1, JAG2, JAK1, JAM2, JAM3, JCAD, JDP2, JMJD1C, JUN, JUNB, JUND, JUP, KALRN, KANK2, KANK3, KAT6A, KAZN, KBTBD2, KCNC4, KCNE3, KCNJ12, KCNJ2, KCNK6, KCNN2, KCNN3, KCNQ2, KCTD10, KCTD15, KCTD9, KDR, KHDRBS1, KIAA1217, KIAA1549, KIAA1671, KIDINS220, KIF17, KIF1C, KIF26A, KIF3C, KIF5B, KIFC3, KIT, KITLG, KL, KLC1, KLF2, KLF3, KLF4, KLF7, KLF9, KLHDC8B, KLHL3, KLHL5, KMT2A, KMT2E, KRAS, KTN1, LAMA4, LAMA5, LAMB1, LAMB2, LAMC1, LARP7, LATS2, LAYN, LBH, LCA5, LCN6, LDB2, LDHB, LDLR, LDLRAD3, LEPROT, LGALSL, LHFPL6, LHX6, LIFR, LIMA1, LIMCH1, LIMK2, LIMS1, LIMS2, LIPE, LIX1L, LMBR1, LMBR1L, LMCD1, LMNA, LMO2, LNX1, LOX, LOXL2, LPAR6, LPCAT2, LPP, LRATD1, LRCH1, LRP10, LRP4, LRP6, LRRC32, LRRC34, LRRC3B, LRRC49, LRRC70, LRRC8A, LRRC8C, LRRFIP1, LRRTM2, LSM6, LTA4H, LTC4S, LTF, LUC7L, LUC7L3, LUZP1, LXN, LY6H, LYL1, LYSMD2, MACF1, MAFF, MAFK, MAGI1, MALL, MAML1, MAML2, MAML3, MANSC1, MAP1B, MAP1LC3A, MAP1LC3B, MAP2, MAP3K11, MAP3K3, MAP3K6, MAP4, MAP4K2, MAP4K4, MAP4K5, MAP7D1, MAPK11, MAPK3, MARCKS, MARCKSL1, MARK3, MAST4, MATCAP1, MBNL1, MBNL2, MBTPS1, MCAM, MCC, MCF2L, MCTP1, MDFI, ME3, MECOM, MED13L, MEF2A, MEF2C, MEF2D, METRN, METTL4, METTL9, MFNG, MFSD6, MGAT4A, MGLL, MGP, MGST2, MGST3, MIB1, MICALL2, MIDEAS, MIDN, MIER2, MINDY2, MINK1, MIS18BP1, MKNK2, MLKL, MLLT6, MLXIP, MMP14, MMP15, MMP2, MMP28, MMRN1, MMRN2, MN1, MOB2, MORF4L1, MOSMO, MPDZ, MPHOSPH8, MPP3, MPRIP, MPZL1, MPZL2, MRPL17, MRPL33, MRTFB, MSMP, MSRA, MSRB3, MSX1, MTA1, MTCL2, MTMR9, MTPN, MTRF1L, MTUS1, MVB12A, MX1, MXD4, MXRA7, MYADM, MYCBP2, MYCT1, MYH10, MYH9, MYL12A, MYL12B, MYL6, MYL9, MYLIP, MYLK, MYO10, MYO1C, MYO5C, MYO6, MYO7B, MYO9A, MYOF, N4BP2L2, N4BP3, NAA38, NAA60, NAALADL1, NALF1, NASP, NATD1, NAV1, NAV2, NBEAL2, NBL1, NCALD, NCBP3, NCK1, NCKAP1, NCKIPSD, NCOA1, NCOA3, NCOA7, NCOR1, NDN, NDRG1, NDST1, NDUFA12, NECAP2, NECTIN2, NEDD9, NEIL1, NEK3, NEMF, NES, NETO2, NEURL1B, NFAT5, NFATC1, NFATC2IP, NFE2L1, NFIA, NFIB, NFIC, NHERF2, NIBAN2, NID1, NID2, NIPSNAP3B, NKTR, NLRC5, NLRP1, NME3, NNMT, NOD1, NOL4L, NOS3, NOSTRIN, NOTCH1, NOTCH4, NOVA1, NOVA2, NOX4, NPDC1, NPNT, NPR1, NPR3, NPTXR, NPY1R, NQO1, NR2F2, NR4A1, NRARP, NRDE2, NRGN, NRN1, NRP1, NRP2, NT5E, NTAN1, NTN4, NUAK1, NUCB1, NUCB2, NUDT14, NUDT3, NUDT4, NUMA1, NUMB, NXN, NXPH3, NYNRIN, OAS2, OAZ2, ODF2L, OIT3, OLFM1, OLFML2A, ORAI1, ORAI2, OSBPL1A, OSBPL3, OSBPL5, OSMR, OTUD4, OTUD7A, OXTR, P2RY1, P3H2, PABPC4L, PACS1, PACS2, PAFAH1B2, PALD1, PALM, PALMD, PAM, PARP14, PARVA, PARVB, PBX1, PBX2, PCDH1, PCDH12, PCDH17, PCDHB10, PCDHB12, PCDHB15, PCDHB4, PCF11, PCGF2, PCMTD1, PCMTD2, PCNX1, PCSK5, PCSK7, PDCD4, PDCL, PDE10A, PDE1C, PDE2A, PDE7B, PDE8A, PDE9A, PDGFB, PDGFD, PDK4, PDLIM1, PDLIM2, PDLIM5, PDLIM7, PDS5B, PDZD2, PEA15, PEAK1, PEAR1, PECAM1, PEDS1, PELI1, PER1, PFDN1, PFKM, PGAP1, PGF, PGM2L1, PGM5, PGRMC2, PGS1, PHACTR2, PHACTR4, PHC1, PHC2, PHF14, PHKB, PHLDA3, PHLDB1, PIAS3, PICALM, PIEZO1, PIEZO2, PIK3C2A, PIK3C2B, PIK3R3, PINK1, PIP5K1C, PITPNA, PITPNC1, PKD1L1, PKD2, PKIG, PKN1, PKN2, PKN3, PKP4, PLA2R1, PLAC9, PLAT, PLCB1, PLCB4, PLCG1, PLCG2, PLD2, PLEC, PLEKHA1, PLEKHG1, PLEKHG2, PLEKHG5, PLEKHO2, PLK2, PLK3, PLLP, PLPP1, PLPP3, PLVAP, PLXNA2, PLXND1, PMEPA1, PML, PMP22, PNISR, PNMA8B, PNP, PNPLA2, PODXL, POFUT4, POGLUT3, POGZ, POLR2A, POLR2G, POMC, POMP, PPARG, PPFIA3, PPFIBP1, PPIC, PPM1D, PPM1F, PPP1R12A, PPP1R13B, PPP1R14A, PPP1R15A, PPP1R16B, PPP1R9B, PPP2CB, PPP2R1A, PPP2R2A, PPP2R5B, PPP3CA, PPP3CC, PPP5C, PPT2, PRAG1, PRCP, PREX1, PREX2, PRICKLE1, PRKAR1A, PRKCH, PRKD1, PRKD2, PRKD3, PRMT1, PRMT2IP, PRND, PROCR, PRR29, PRRC2B, PRRT1, PRSS23, PRTG, PRX, PRXL2C, PSIP1, PSMB8, PSMB9, PSORS1C1, PTBP1, PTBP2, PTCHD4, PTGR3, PTK2, PTK7, PTMA, PTMS, PTP4A3, PTPN12, PTPN14, PTPRA, PTPRB, PTPRG, PTPRK, PTPRM, PTPRN2, PTPRR, PTTG1IP, PUM1, PURA, PURB, PXDC1, PXDN, PXN, PYURF, QKI, QRFPR, QSOX1, R3HCC1, RAB11A, RAB11B, RAB13, RAB1B, RAB21, RAB3D, RAB6A, RABAC1, RABEP1, RABGAP1, RAC1, RAET1E, RAET1G, RAI14, RALA, RALB, RALGDS, RAMP2, RAMP3, RAP2A, RAPGEF1, RAPGEF2, RAPGEF3, RAPGEF4, RAPGEF5, RARB, RARG, RASAL2, RASGRF2, RASGRP3, RASIP1, RASL10A, RASSF1, RAVER2, RBBP6, RBFOX2, RBM17, RBM39, RBM43, RBM6, RBMS1, RBMS2, RBMS3, RBP7, RBPMS, RC3H2, RCAN2, RCBTB2, RCN1, RCN2, RCN3, RDX, REEP3, RERE, REST, REXO2, RFLNB, RFTN1, RFTN2, RFX3, RFX8, RGCC, RGL2, RGS12, RGS3, RGS5, RHBDF1, RHBDF2, RHOA, RHOB, RHOBTB2, RHOC, RHOJ, RHPN1, RIGI, RILPL1, RILPL2, RIMKLB, RIN1, RIN2, RIPOR1, RNASE1, RNASEH2C, RND3, RNF11, RNF115, RNF125, RNF144A, RNF145, RNF38, ROBO4, ROCK2, ROM1, ROPN1L, RPAIN, RPH3AL, RPIA, RPL26, RPL34, RPS28, RPS6, RPS6KA2, RRAGA, RRAS, RSF1, RSPO3, RSRC2, RSRP1, RSU1, RTL6, RTN4RL1, RUFY2, RUNDC3B, RUNX1T1, RUSC2, RYK, S100A10, S100A13, S100A16, S100A3, S100A6, S1PR1, SAMD14, SAMD9, SAMD9L, SANBR, SASH1, SAV1, SBF2, SCARF1, SCD5, SCGB3A1, SCHIP1, SCN4A, SCUBE2, SDCBP2, SDF4, SEC14L1, SEC62, SECISBP2L, SELENON, SELENOW, SEMA3F, SEMA3G, SEMA4C, SEMA6A, SEMA6B, SEMA6D, SENP7, SERINC1, SERINC3, SERPINB6, SERPINE1, SERPINH1, SERPINI1, SERTAD1, SERTAD3, SETD5, SFXN3, SGCB, SGK1, SGSM2, SGSM3, SH2B3, SH2D3C, SH3BGRL2, SH3BP2, SH3BP5, SH3GL1, SH3GLB1, SH3PXD2A, SH3RF3, SH3TC2, SHANK3, SHC1, SHE, SHISA5, SHOC2, SHROOM1, SIN3B, SIPA1L2, SIRAL2, SKI, SKIL, SLC10A6, SLC12A2, SLC12A4, SLC14A1, SLC16A14, SLC1A4, SLC22A23, SLC25A29, SLC25A36, SLC25A37, SLC26A2, SLC27A3, SLC2A14, SLC2A3, SLC35A1, SLC35E4, SLC35G2, SLC38A2, SLC39A10, SLC39A13, SLC44A2, SLC45A1, SLC45A4, SLC48A1, SLC52A3, SLC75A1, SLC9A1, SLC9D1, SLCO2A1, SLCO3A1, SLF1, SLFN11, SLFN12, SLFN5, SLK, SMAD1, SMAD6, SMAD7, SMAD9, SMAGP, SMARCA2, SMARCA4, SMC4, SMG6, SMOX, SMTN, SMURF2, SNAI1, SNAPC3, SNCG, SNED1, SNRK, SNTB2, SNX3, SOCS2, SOCS3, SOCS5, SON, SORBS2, SORBS3, SOS1, SOS2, SOX13, SOX17, SOX18, SOX7, SP6, SPAAR, SPAG9, SPARC, SPARCL1, SPART, SPATA6, SPATC1L, SPG7, SPINK5, SPNS2, SPOP, SPPL2B, SPRED1, SPRED2, SPRY1, SPRY2, SPRY4, SPRYD3, SPTAN1, SPTBN1, SPTBN5, SPTLC2, SREK1, SRGAP2, SRGAP2B, SRGAP2C, SRI, SRL, SRP14, SRRM2, SRSF10, SRSF11, SRSF4, SSBP4, ST3GAL2, ST3GAL4, ST6GALNAC3, STAB1, STARD13, STARD3NL, STARD9, STAT3, STC1, STC2, STIM2, STING1, STK10, STK25, STOM, STON1, STOX2, STRN4, STX2, STXBP1, SULF2, SULT1C4, SUN1, SUN2, SVIL, SWAP70, SYCE1L, SYCP2, SYDE1, SYN2, SYNE1, SYNE2, SYNE3, SYNJ2, SYNJ2BP, SYNM, SYNPO, SYPL1, SYT11, TACC1, TACR1, TAF1C, TAGLN2, TAL1, TAMALIN, TANC1, TANC2, TAOK1, TAOK2, TAP2, TAX1BP3, TBC1D1, TBC1D10A, TBC1D15, TBCB, TBCD, TBKBP1, TBXA2R, TCEA2, TCF15, TCF25, TCF4, TCF7L1, TCF7L2, TCIM, TCN2, TDRD10, TDRP, TEAD2, TEAD4, TECPR1, TEK, TERF2IP, TFF3, TFPI2, TGFB1, TGFB1I1, TGFBR2, TGFBR3, TGM2, THBD, THEM6, THSD1, THSD7A, THY1, TIE1, TIMM22, TIMP2, TIMP3, TIMP4, TINAGL1, TIPE1, TJP1, TJP2, TLCD2, TLE2, TLE4, TLE5, TLN1, TLNRD1, TM2D2, TM4SF1, TM4SF18, TM9SF2, TMC1, TMC7, TMCC3, TMEM100, TMEM109, TMEM11, TMEM121, TMEM127, TMEM132A, TMEM150C, TMEM165, TMEM178A, TMEM184B, TMEM204, TMEM233, TMEM242, TMEM245, TMEM255B, TMEM259, TMEM273, TMEM43, TMEM44, TMEM50A, TMEM88, TMEM94, TMEM9B, TMOD2, TMOD3, TMSB10, TMTC1, TMX3, TNFAIP1, TNFRSF10B, TNFRSF10C, TNFRSF10D, TNFRSF19, TNFRSF1A, TNFRSF4, TNFSF10, TNFSF12, TNK2, TNRC6A, TNRC6B, TNRC6C, TNS1, TNS2, TNXB, TOB2, TOPORS, TOR4A, TOX2, TP53I11, TP53INP2, TPGS1, TPM3, TPM4, TPR, TPT1, TRA2B, TRAK1, TRAK2, TRAM2, TRAPPC1, TRIB2, TRIL, TRIM2, TRIM22, TRIM35, TRIM44, TRIM47, TRIM56, TRIO, TRIOBP, TRIP10, TRIP11, TRIR, TSC2, TSC22D1, TSHZ1, TSHZ2, TSHZ3, TSPAN12, TSPAN13, TSPAN14, TSPAN15, TSPAN18, TSPAN2, TSPAN3, TSPAN4, TSPAN5, TSPAN9, TTC19, TTC21A, TTC28, TTLL10, TTLL5, TTYH2, TUBA1A, TUBB6, TUG1, TXNIP, U2AF1, UACA, UBE2G2, UBE2J1, UBE2Q2, UBE2R2, UBTD1, UNC5B, UPF3A, UPP1, URM1, USHBP1, USP13, USP22, UTRN, UVRAG, UXS1, VAMP2, VAMP3, VAMP5, VANGL1, VASH1, VASP, VAT1, VAV3, VCL, VEGFC, VEZT, VGLL4, VIM, VIP, VOPP1, VPS35L, VSIR, VWA1, VWF, WARS1, WASF2, WDFY1, WDFY3, WDR47, WFS1, WNK1, WNT2B, WSB1, WSCD1, WTIP, WWTR1, XAF1, XXYLT1, YBX3, YES1, YPEL2, YPEL3, YWHAB, YWHAE, YWHAH, ZBTB16, ZBTB20, ZBTB38, ZBTB4, ZBTB46, ZBTB7A, ZBTB8A, ZC3H11A, ZC3H7A, ZCCHC24, ZDHHC13, ZDHHC14, ZDHHC24, ZDHHC3, ZDHHC8, ZEB1, ZFP36, ZFP36L1, ZFPM2, ZFTA, ZFYVE21, ZFYVE28, ZHX3, ZMAT3, ZMIZ1, ZMYND11, ZMYND8, ZNF154, ZNF160, ZNF22, ZNF347, ZNF362, ZNF366, ZNF423, ZNF428, ZNF462, ZNF467, ZNF471, ZNF521, ZNF532, ZNF541, ZNF580, ZNF597, ZNF625, ZNF638, ZNF667, ZNF677, ZNF704, ZNF791, ZNF793, ZNF827, ZNF880, ZNFX1, ZNRF1, ZSCAN18, ZSWIM6
